Paper: PMC11388266
Source: Rummagene, which extracts columns of genes from supplementary tables. Genes are given as human symbols even where the study used another organism, and not in the table's order.

Column: mmc3.docx-0-mAb
Genes (17): CD28 IFNG IL7R BCL2 TGFBR2 CD4 CD82 IL22 CD38 CD37 IL17F KLRB1 CD81 B3GAT1 DPP4 CD8A IL17A

Column: mmc4.docx-0-Gene
Genes (15): NOTCH1 NR1D1 RPA2 SERINC3 NASP ACTB MRE11 TFAP4 CDK6 RNF125 EED OGG1 TP53BP1 KLF3 DNMT1

Column: mmc5.docx-0-Genes_dysregulated_related_to_Th17_cell_differentiation_stability_functions
Genes (27): POLQ PLXNA4 H3C10 DLK2 HDGFL3 SIGLEC9 H1-4 H1-3 H2BC4 CCR9 H2AC21 CEACAM1 H2AC16 H3-5 CCL15 H4C5 H2BC3 PDCD1LG2 EXO1 WNT9A H2AC11 DDIT4L CIT RAB25 H2AC17 H2BC11 H1-5

Column: mmc5.docx-0-Genes_dysregulated_related_to_Th17_cell_differentiation_stability_functions_7
Genes (29): H3-5 H1-4 H2BC3 CEACAM1 H3C10 WNT9A CCL5 H2AC16 NAP1L4 H2AC17 H1-3 CCR9 PLXNA4 EXO1 PDCD1LG2 CIT H2BC4 POLQ DAXX DLK2 H2AC11 HDGFL3 RAB25 SIGLEC9 H2AC21 H4C5 CCL15 H2BC11 H1-5
